Gene lists read by software from the paper's tables and supplementary files (Rummagene). Names were converted to human gene symbols, whatever the organism studied; row order is not kept.

Genes (9): ORM1 FGB NR1H4 SERPINE1 THBS1 ITIH3 IGF2 ORM2 SERPINA7
Column: ol-21-05-12616.nxml--Gene_name
Caption: could induce HCC cell death in vitro (22). RNA-seq and Cuffdiff identified 43 DEGs (**Table II**)  Upregulated and downregulated genes in SIN-treated HepG2 cells compared with SIN-untreated HepG2 cellsGenesREEP6CYP1A1RASGRP2UGT1A1PLA2G2AC4BPACCL20AGXTBHLHE40ITIH3CPFGBPDE4DADGRV1IER3PGCSGK1IGFBP1SERPINE1RELNGKSERPINA7SLC6A14MBNL3PLIN2ORM1ORM2C5IGF2SAA4SERPINH1DKK1LOXL4CHST15INHBENAV3NR1H4DRAM1FAM181ATHBS1ALDH1A2ADGRG1GDF15

Genes (43): C4BPA DKK1 PLIN2 SERPINA7 PGC ADGRV1 SAA4 DRAM1 INHBE RELN CHST15 IER3 GK RASGRP2 SERPINE1 PLA2G2A AGXT CYP1A1 PDE4D ORM2 UGT1A1 ALDH1A2 IGFBP1 SERPINH1 ADGRG1 ORM1 BHLHE40 MBNL3 SLC6A14 LOXL4 CP IGF2 CCL20 THBS1 FAM181A NAV3 ITIH3 SGK1 NR1H4 REEP6 C5 FGB GDF15
Column: ol-21-05-12616.nxml--Unnamed_1

Paper: PMC7968004
